Source: Rummagene, which extracts columns of genes from supplementary tables. Genes are given as human symbols even where the study used another organism, and not in the table's order.

Genes (13): CCL5, CXCR5, GAPDH, CXCR3, CCL7, DOCK2, CX3CR1, CXCL2, CCR2, CXCL5, CCL2, CXCL1, CCR4
Column: CAM4-13-e6940-s001.docx-0-Gene_name

Paper: PMC10923029
